Paper: PMC3731939
Gene lists read by software from the paper's tables and supplementary files (Rummagene). Names were converted to human gene symbols, whatever the organism studied; row order is not kept.

Column: fimmu-04-00208.nxml--Gene_expression
Caption: activation of antigen specific Treg, one promoted by Th1 cytokines and the other by Th**2**  Summarizes the differences in Th1 and Th2 activated Ag specific Treg and nTregIFNGRIL-12Rβ2IL-5RαIL-4RαIL-2IFN-γIL-4IL-5IL-10TGF-βFoxP3T-betGATA3IRF4STAT1Chemokine ligandReceptors
Genes (9): IL10 GATA3 IFNGR1 IL5 TBX21 IL4 IRF4 STAT1 IL2
